Paper: PMC8256286
Gene lists read by software from the paper's tables and supplementary files (Rummagene). Names were converted to human gene symbols, whatever the organism studied; row order is not kept.

Column: mmc6.txt--Gene_names
Caption: Supplemental Table S1
Genes (2432): AAMDC, AAMP, AARS1, AASDHPPT, ABCE1, ABCF1, ABI1, ABRACL, ABRAXAS2, ACAA2, ACAT2, ACBD3, ACOT13, ACOT7, ACP1, ACSL3, ACTBL2, ACTG1, ACTN1, ACTN3, ACTN4, ACTR1A, ACTR2, ACTR3, ACYP1, ADA, ADAM10, ADAM15, ADAM17, ADAM19, ADAM9, ADAMTS12, ADAMTS16, ADAMTS19, ADAMTS2, ADAMTS4, ADAMTS7, ADAMTS8, ADAR, ADCK5, ADD2, ADD3, ADGRL1, ADH5, ADI1, ADISSP, ADK, ADM, ADNP, ADPRS, ADSL, ADSS2, AEBP1, AFAP1L2, AFDN, AFM, AGA, AGL, AGRN, AHCTF1, AHCY, AHNAK, AHSA1, AHSG, AIDA, AIF1L, AIFM1, AIMP1, AK1, AK2, AK4, AKAP12, AKAP8L, AKR1B1, ALAD, ALB, ALCAM, ALDH16A1, ALDH18A1, ALDH7A1, ALDH9A1, ALDOC, ALPL, ALYREF, AMBP, AMPD2, ANAPC1, ANK2, ANK3, ANKRD17, ANLN, ANOS1, ANP32A, ANP32B, ANP32E, ANXA1, ANXA11, ANXA3, ANXA6, ANXA7, AP1B1, AP1G1, AP1G2, AP1M1, AP1M2, AP1S1, AP1S2, AP2A1, AP2A2, AP2M1, AP2S1, AP3B1, AP3D1, AP3S1, APEH, APEX1, API5, APIP, APLP2, APOA1, APOD, APOE, APOH, APP, APPL1, APRT, ARF4, ARF5, ARF6, ARFGAP1, ARFGAP2, ARFIP1, ARG1, ARHGAP1, ARHGAP12, ARHGAP17, ARHGEF2, ARID2, ARID3B, ARIH1, ARIH2, ARL2BP, ARL3, ARMCX2, ARPC1A, ARPC1B, ARPC2, ARPC3, ARPC5, ARPC5L, ARRB1, AS3MT, ASAH1, ASF1A, ASF1B, ASL, ASNS, ASNSD1, ASPSCR1, ASRGL1, ATF6, ATF6B, ATF7IP, ATG3, ATG5, ATOX1, ATP1A1, ATP1A2, ATP1B1, ATP1B3, ATP2A2, ATP5F1D, ATP5IF1, ATP5MG, ATP5PD, ATP5PO, ATP6AP2, ATP6V1A, ATP6V1B2, ATP6V1C1, ATP6V1E1, ATP6V1F, ATP6V1G1, ATP6V1H, ATRN, ATXN10, ATXN2L, ATXN7L3B, AXL, AZGP1, B2M, B3GALT5, B3GAT3, B3GNT2, B3GNT7, B4GALT1, B4GALT4, BABAM2, BAG2, BAIAP2L1, BANF1, BASP1, BCAR1, BCAS2, BCAT1, BCCIP, BCLAF1, BDH2, BGN, BICD1, BID, BIN1, BIRC6, BKGD, BLMH, BLOC1S1, BLVRA, BMP1, BOD1L1, BORCS5, BPGM, BRCC3, BRD3, BROX, BST1, BTBD17, BTD, BTF3, BTF3L4, BUB3, BUD31, BZW2, C12orf43, C1QBP, C1QTNF4, C1R, C1RL, C1S, C1orf35, C1orf50, C6orf120, CA11, CA14, CAB39, CACHD1, CACNA2D1, CACTIN, CACYBP, CAD, CADM1, CADM4, CALB1, CALCA, CALCB, CALD1, CALML3, CALML5, CALU, CAND1, CANT1, CANX, CAP1, CAPN1, CAPNS1, CAPRIN1, CAPZA1, CAPZA2, CAPZB, CARHSP1, CARM1, CARMIL1, CARS1, CASK, CASP14, CASP3, CAT, CAV1, CBFB, CBL, CBR1, CBX1, CBX3, CCAR1, CCAR2, CCDC25, CCDC39, CCDC6, CCDC86, CCDC9, CCN1, CCN2, CCS, CCT3, CCT4, CCT6A, CCT7, CCT8, CD109, CD248, CD276, CD2AP, CD2BP2, CD44, CD59, CD81, CDC37, CDC40, CDC5L, CDC73, CDH1, CDH13, CDH2, CDH3, CDH4, CDHR1, CDK5RAP3, CDKN2AIP, CDO1, CDV3, CEACAM19, CELSR2, CEP170, CEP290, CER1, CERT1, CFAP20, CFAP298, CFB, CFDP1, CFI, CFL2, CGN, CGNL1, CGREF1, CHAF1B, CHAMP1, CHCHD3, CHCHD4, CHCHD7, CHERP, CHGA, CHGB, CHID1, CHMP1A, CHMP4A, CHMP4B, CHMP6, CHORDC1, CHRAC1, CHRDL1, CHST11, CHST14, CIAO1, CIAO2B, CIAPIN1, CILP2, CIRBP, CIT, CKAP2, CKAP5, CKM, CKS1B, CLASP1, CLDN6, CLIC1, CLIC4, CLINT1, CLNS1A, CLSTN1, CLSTN3, CLTA, CLTB, CLTC, CLU, CLUH, CMBL, CMPK1, CNBP, CNDP2, CNMD, CNN2, CNN3, CNOT1, CNOT11, CNOT12, CNOT3, CNOT6L, CNOT9, CNPY2, CNTN1, COA6, COCH, COL11A1, COL12A1, COL14A1, COL18A1, COL1A1, COL1A2, COL22A1, COL26A1, COL2A1, COL4A1, COL4A2, COL5A1, COL5A2, COL6A1, COL6A2, COL7A1, COL9A1, COL9A3, COPA, COPB1, COPB2, COPE, COPG2, COPS2, COPS3, COPS4, COPS5, COPS6, COPS7A, COPS7B, COPS8, COPZ1, CORO1C, COTL1, COX17, COX4I1, COX5A, COX5B, COX6B1, COX7A2, CPB2, CPE, CPNE1, CPNE3, CPOX, CPPED1, CPSF1, CPSF6, CPSF7, CPVL, CPXM1, CR2, CRABP1, CRABP2, CRELD1, CRHBP, CRIM1, CRISPLD1, CRK, CRKL, CRLF3, CRMP1, CROCC, CRTAP, CRYM, CRYZ, CRYZL1, CS, CSE1L, CSF2RB, CSMD2, CSPG4, CSRP1, CSRP2, CST1, CST3, CST6, CSTA, CSTB, CSTF1, CSTF2, CSTF2T, CSTF3, CTBP2, CTH, CTNNA1, CTNNA2, CTNNB1, CTNNBL1, CTPS1, CTPS2, CTSC, CTSH, CTSZ, CTTN, CUL1, CUL2, CUL3, CUL4A, CUL4B, CUTA, CUZD1, CWC27, CWF19L1, CXADR, CXCL12, CXCL5, CYB5A, CYB5R2, CYCS, CYFIP1, CYP7A1, CYTL1, CZIB, DAG1, DARS1, DBI, DBN1, DBNL, DCD, DCHS1, DCLK1, DCPH1, DCPS, DCTD, DCTN3, DCTN4, DCTN5, DCTN6, DCTPP1, DCUN1D1, DDA1, DDAH1, DDB1, DDB2, DDI2, DDR1, DDRGK1, DDX1, DDX17, DDX21, DDX23, DDX39B, DDX42, DDX46, DDX51, DDX6, DEFB126, DEK, DENR, DERA, DFFA, DHPS, DHX15, DHX29, DHX36, DHX9, DIABLO, DIAPH1, DICER1, DIDO1, DIS3L2, DKC1, DKK3, DLD, DLG1, DLGAP4, DLGAP5, DLL3, DMD, DNAAF10, DNAH10, DNAH2, DNAH7, DNAH8, DNAJA2, DNAJB1, DNAJB11, DNAJB6, DNAJC13, DNAJC17, DNAJC21, DNAJC7, DNAJC8, DNASE2, DNM1L, DNMBP, DNMT1, DNMT3B, DNPEP, DNPH1, DOCK1, DPCD, DPF2, DPH3, DPH5, DPP9, DPPA4, DPYSL2, DPYSL3, DRAXIN, DRG1, DSC1, DSC3, DSG1, DSG2, DSG4, DST, DTD1, DTD2, DTYMK, DUOX1, DUSP3, DUT, DVL2, DYNC1H1, DYNC1I2, DYNLL2, DYNLT1, ECE1, ECH1, ECHDC1, ECHS1, ECM1, EDARADD, EDF1, EDIL3, EEA1, EEF1A1, EEF1D, EEF1G, EEF2, EFEMP1, EFHD2, EFNA5, EFNB1, EFNB3, EHMT1, EHMT2, EIF2A, EIF2AK2, EIF2AK4, EIF2B1, EIF2B4, EIF2B5, EIF2S1, EIF2S2, EIF3D, EIF3E, EIF3F, EIF3G, EIF3I, EIF3K, EIF3L, EIF3M, EIF4A1, EIF4A2, EIF4B, EIF4E, EIF4EBP1, EIF4EBP2, EIF4G2, EIF4G3, EIF5, EIF5B, EIF6, EIPR1, ELAC2, ELAVL1, ELOB, ELOC, ELOF1, EMG1, EMILIN1, EMILIN2, ENAH, ENO1, ENO2, ENOPH1, ENPP1, ENPP2, ENY2, EPB41, EPB41L2, EPCAM, EPHA1, EPHB4, EPN1, EPN3, EPOR, EPPK1, EPRS1, EPS15L1, EPS8L1, EPS8L2, ERH, ERO1A, ERP44, ERVH48-1, ERVMER34-1, ESD, ETF1, EWSR1, EXOSC1, EXOSC10, EXOSC2, EXOSC4, EXOSC6, EXOSC7, EXOSC9, EXT1, EXT2, EXTL2, F11R, FABP3, FABP5, FABP7, FADD, FADS2, FAF1, FAH, FAHD1, FAM107B, FAM169A, FAM234A, FAM3C, FAM50A, FARSB, FASN, FAT1, FAT3, FAU, FBLIM1, FBLN1, FBLN5, FBN1, FBN2, FBN3, FBP1, FBXO2, FBXO22, FDFT1, FDPS, FEN1, FGF19, FGF2, FGFBP3, FH, FHL1, FHL3, FIP1L1, FIS1, FKBP1A, FKBP1B, FKBP2, FKBP3, FKBP4, FKBP5, FLACC1, FLG, FLG2, FLII, FLNA, FLNC, FLOT1, FLT1, FN1, FNBP1L, FNTA, FRAS1, FREM2, FSCN1, FST, FSTL1, FTH1, FTO, FTSJ3, FUBP1, FUCA2, FURIN, FUS, FXN, FXR1, FYB2, G3BP2, G6PD, GAA, GABARAP, GABARAPL2, GABPA, GAL, GALNT1, GALNT2, GALNT6, GALNT7, GAN, GAP43, GART, GATAD2A, GATD1, GATD3, GBA1, GBE1, GCA, GCC2, GCHFR, GCLC, GCLM, GCNT2, GCSH, GDF11, GDF15, GDI1, GDI2, GEMIN5, GEMIN6, GEMIN7, GET3, GET4, GFER, GFPT1, GFPT2, GFRA1, GFRA2, GFUS, GGA3, GGH, GINS1, GINS2, GINS3, GINS4, GJA1, GLA, GLG1, GLMN, GLOD4, GLRX, GLRX3, GLRX5, GLTP, GM2A, GMDS, GMFB, GMNN, GMPPA, GMPPB, GMPR2, GMPS, GNAI1, GNAI3, GNAO1, GNAQ, GNAS, GNB1, GNB2, GNB4, GNE, GNG12, GNPDA1, GNPNAT1, GOLGA4, GOLGA7, GOLGB1, GOLPH3, GORASP2, GOSR1, GOT2, GPATCH4, GPC1, GPC2, GPC3, GPC4, GPC6, GPHN, GPI, GPKOW, GPM6B, GPS1, GPX3, GPX4, GRB2, GRHPR, GRN, GRPEL1, GSK3B, GSN, GSTM2, GSTT1, GSTZ1, GTF2A2, GTF2F1, GTF2F2, GTF2H5, GTF2I, GYG1, GYS1, H1-2, H1-4, H1-5, HACD3, HADH, HAGH, HAPLN1, HAPLN3, HAT1, HBB, HCFC1, HDAC1, HDAC2, HDGF, HDGFL2, HDGFL3, HDLBP, HEBP1, HEBP2, HECTD1, HEPHL1, HEXA, HEXB, HEXIM1, HGS, HIBCH, HIF1AN, HIGD1A, HIKESHI, HINT1, HINT2, HIP1, HK1, HLA-A, HLA-C, HMBS, HMCN1, HMGA1, HMGA2, HMGB2, HMGB3, HMGCS1, HMGN3, HMGN5, HMOX1, HMOX2, HNRNPA0, HNRNPAB, HNRNPD, HNRNPDL, HNRNPH1, HNRNPH2, HNRNPK, HNRNPL, HNRNPLL, HOMER1, HP1BP3, HPRT1, HPX, HRNR, HS1BP3, HS6ST1, HSD17B10, HSD17B4, HSP90AB1, HSPA13, HSPA2, HSPBP1, HSPD1, HSPG2, HSPH1, HTATSF1, HTRA1, HUWE1, HYAL1, HYOU1, IARS1, ICOSLG, IDE, IDI1, IFI30, IFITM1, IFT25, IFT27, IGBP1, IGDCC3, IGF2, IGF2BP1, IGF2BP2, IGF2BP3, IGF2R, IGFBP2, IGFBP3, IGFBP4, IGFBP5, IGFBP6, IGFBP7, IGFBPL1, IGL, IGLON5, IGSF1, IGSF8, ILF2, ILF3, IMMT, IMPA1, IMPA2, IMPDH2, INHBE, IPO11, IPO4, IPO7, IPO8, IPO9, IQGAP2, IRF2BP1, IRF2BPL, IRF3, IRGQ, ISG15, ISLR, ISOC1, IST1, ISYNA1, ITGA2, ITGA3, ITGA5, ITGA6, ITGAV, ITGB1, ITIH4, ITLN2, ITM2B, ITPA, IWS1, JAG1, JAM3, JPT1, JUP, KARS1, KATNAL2, KCMF1, KCNH4, KCTD5, KDM1A, KDM3B, KHDRBS1, KHSRP, KIAA0319L, KIAA1217, KIF11, KIF14, KIF20A, KIF21A, KIF23, KIF2A, KIF2C, KIF5C, KIFBP, KIN, KIR2DS4, KLHL7, KLK10, KLK13, KLK5, KLK6, KLKB1, KNTC1, KPLCE, KPNA1, KPNA2, KPNA3, KPNA4, KPNB1, KPRP, KRT1, KRT10, KRT13, KRT14, KRT16, KRT17, KRT18, KRT19, KRT2, KRT23, KRT27, KRT31, KRT32, KRT33A, KRT33B, KRT39, KRT4, KRT40, KRT5, KRT6A, KRT78, KRT8, KRT80, KRT85, KRT9, KRTAP1-3, KRTAP1-5, KRTAP10-11, KRTAP10-12, KRTAP10-8, KRTAP11-1, KRTAP26-1, KRTAP4-11, KRTAP4-12, KRTAP4-3, KRTAP4-4, KRTAP4-5, KRTAP4-6, KRTAP4-7, KRTAP4-8, KRTAP4-9, KRTAP9-3, KTN1, KYAT1, L1CAM, L1TD1, LACTB2, LAGE3, LAMA1, LAMA2, LAMA5, LAMB1, LAMB2, LAMC1, LAMC2, LAMP1, LAMTOR1, LAMTOR2, LAMTOR3, LAMTOR4, LAMTOR5, LANCL1, LARP1, LARS1, LASP1, LCMT1, LDHB, LDLR, LEFTY2, LEMD2, LEMD3, LEO1, LFNG, LGALS1, LGALS3BP, LGALS7, LGALSL, LGMN, LHFPL2, LHPP, LIG1, LIMA1, LIMD2, LIN28A, LIN7C, LINGO1, LLGL2, LMAN2, LMNA, LMNB1, LMNB2, LOXL2, LPP, LRBA, LRP1, LRPPRC, LRRC15, LRRC20, LRRC40, LRRC47, LRRC59, LRRFIP1, LRRFIP2, LRRN1, LSM1, LSM12, LSM14A, LSM14B, LSM2, LSM4, LSM5, LSM6, LSM7, LSM8, LSR, LTA4H, LTBP1, LUC7L, LUC7L2, LUZP1, LXN, LYAR, LYG2, LYPLA1, LYPLA2, LYPLAL1, LYZ, LZIC, LZTFL1, M6PR, MACF1, MACROH2A1, MAD2L1, MAGED2, MAGI1, MAGOH, MAMDC2, MAML3, MAN1A1, MAN2A1, MAN2B1, MANBA, MANF, MAP1S, MAP3K11, MAP4, MAP7, MAPK1, MAPK1IP1L, MAPRE1, MAPRE2, MARCKS, MARCKSL1, MAT2A, MAT2B, MATN2, MATN3, MCAM, MCM2, MCM3, MCM4, MCM5, MCM6, MCM7, MCMBP, MCRIP2, MCTS1, MDC1, MDH1, MDH2, MDK, ME1, MEA1, MED18, MEGF10, MEGF6, MEGF8, MEMO1, MESD, MET, METAP2, METRNL, MEX3A, MFAP1, MFAP2, MFGE8, MGAT2, MGAT5, MGP, MGST1, MIA3, MICAL3, MICB, MIF, MIF4GD, MINPP1, MIX23, MKI67, MLEC, MMGT1, MMP14, MMP15, MMP2, MMP25, MMP9, MNAT1, MOCS2, MON2, MORC2, MORC4, MORF4L1, MORF4L2, MPHOSPH10, MPI, MPRIP, MPST, MRE11, MRFAP1, MRI1, MRPL39, MRPL44, MRPL49, MSH2, MSRA, MT1F, MTA1, MTA2, MTAP, MTDH, MTHFD1, MTREX, MUC16, MVD, MYCBP, MYDGF, MYEF2, MYH10, MYH14, MYH6, MYH9, MYL12A, MYL12B, MYL6, MYL6B, MYL9, MYO1B, MYO6, NAA10, NAA20, NAA25, NAA50, NAE1, NAGA, NAGK, NAGLU, NAP1L1, NAP1L4, NAPA, NAPG, NAPRT, NARS1, NASP, NAT10, NAXE, NCAM1, NCAPD2, NCAPG, NCBP1, NCBP2, NCDN, NCK1, NCK2, NCKAP1, NCOA5, NCSTN, NDRG3, NDUFAF2, NECAP2, NECTIN1, NECTIN2, NECTIN3, NEK9, NELFB, NELL2, NENF, NEO1, NES, NFASC, NFATC2IP, NFU1, NFYB, NFYC, NGLY1, NHERF1, NHERF2, NHLRC2, NHP2, NIBAN1, NICOL1, NID1, NIT1, NLE1, NLGN2, NLN, NME1, NMT1, NODAL, NOLC1, NONO, NOP10, NOP2, NOP56, NOP58, NOTCH1, NOTCH3, NPC2, NPEPL1, NPEPPS, NPLOC4, NPM1, NPM3, NPPB, NPTX2, NQO1, NQO2, NR2C2AP, NRBP1, NRDC, NSFL1C, NT5DC1, NTS, NUCB1, NUCLEOLIN, NUDCD1, NUDCD2, NUDT1, NUDT14, NUDT15, NUDT16, NUDT16L1, NUDT3, NUDT4, NUDT5, NUDT9, NUFIP2, NUP153, NUP155, NUP214, NUP37, NUP43, NUP98, NUSAP1, NUTF2, NXN, NXT1, OAF, OAT, OCIAD1, OCLN, OCRL, OGA, OGFOD1, OGFR, OGT, OIP5, OLA1, OLFM1, OLFM2, OLFML2A, OLFML2B, OLFML3, OPA1, OPLAH, OPTC, OS9, OSBP, OSBPL11, OSBPL1A, OSGEP, OSTF1, OXSR1, P4HB, PA2G4, PABPC4, PABPN1, PACSIN2, PACSIN3, PAF1, PAFAH1B1, PAFAH1B3, PAICS, PAIP1, PAK1, PAK2, PALM, PAM, PAPLN, PAPSS1, PARP1, PARVA, PAWR, PAXX, PBDC1, PCBD2, PCBP1, PCBP2, PCDH1, PCDHGC3, PCLAF, PCM1, PCMT1, PCNA, PCNP, PCOLCE, PCOLCE2, PCSK1N, PCSK9, PDAP1, PDCD10, PDCD5, PDCD6, PDCL3, PDE5A, PDE6D, PDGFA, PDGFD, PDIA3, PDIA6, PDLIM2, PDLIM4, PDLIM5, PDLIM7, PDRG1, PDS5A, PDS5B, PDXP, PDZD11, PEA15, PEF1, PELP1, PEPD, PFAS, PFDN1, PFDN2, PFDN4, PFDN5, PFKL, PFN1, PFN2, PGD, PGLS, PGM1, PGM2, PGM2L1, PGM3, PGP, PGRMC1, PGRMC2, PHAX, PHB2, PHF3, PHF5A, PHF6, PICALM, PIK3C2A, PIN1, PIN4, PINX1, PIP, PIR, PITHD1, PITPNB, PKP1, PLA2G3, PLAA, PLAT, PLAU, PLAUR, PLBD2, PLCB3, PLD3, PLEC, PLEKHA5, PLIN3, PLOD1, PLPBP, PLRG1, PLS1, PLS3, PLSCR1, PLTP, PLXDC2, PLXNB2, PMM2, PMS1, PNN, PODXL, PODXL2, POFUT1, POGLUT1, POLA1, POLDIP3, POLE3, POLR1A, POLR1B, POLR1C, POLR1G, POLR2A, POLR2B, POLR2C, POLR2D, POLR2E, POLR2G, POLR2H, POLR2I, POLR3D, POLR3G, POLR3H, PPAT, PPCDC, PPCS, PPIC, PPID, PPIE, PPIF, PPIH, PPIL1, PPIL3, PPIL4, PPL, PPM1A, PPM1B, PPM1F, PPM1G, PPME1, PPP1CA, PPP1CC, PPP1R10, PPP1R12A, PPP1R14B, PPP1R7, PPP1R8, PPP2CA, PPP2CB, PPP2R1A, PPP2R2A, PPP3CA, PPP4C, PPP4R2, PPP5C, PPP6C, PPT1, PPWD1, PRC1, PRCP, PRDX1, PRDX3, PREP, PRKACA, PRKAR2A, PRKCI, PRKCSH, PRKDC, PRMT5, PRMT6, PRNP, PROCR, PRP4K, PRPF19, PRPF3, PRPF4, PRPF40A, PRPF8, PRPS1, PRPS2, PRPSAP1, PRPSAP2, PRRC1, PRRC2A, PRRC2C, PRSS23, PRSS8, PRTFDC1, PSAP, PSAT1, PSIP1, PSMA2, PSMA3, PSMA4, PSMA5, PSMA6, PSMB1, PSMB2, PSMB3, PSMB4, PSMB5, PSMB6, PSMB7, PSMC1, PSMC2, PSMC3, PSMC3IP, PSMC4, PSMC5, PSMD1, PSMD10, PSMD11, PSMD12, PSMD13, PSMD14, PSMD3, PSMD4, PSMD5, PSMD6, PSMD7, PSMD9, PSME1, PSME2, PSME4, PSMF1, PSMG1, PSMG2, PSMG4, PSPC1, PSPH, PTBP1, PTBP2, PTER, PTGES3, PTGFRN, PTK7, PTMS, PTN, PTPN11, PTPN23, PTPRD, PTPRG, PTPRJ, PTPRZ1, PTRHD1, PTS, PTX3, PUDP, PUF60, PURA, PURB, PUS7, PVALB, PVR, PWP1, PXDN, PXN, PYCARD, PYCR3, PYGB, PYGL, PYM1, QDPR, QKI, QNG1, QPCT, QSER1, QSOX2, QTRT1, QTRT2, RAB10, RAB14, RAB18, RAB1A, RAB1B, RAB21, RAB34, RAB3A, RAB3GAP1, RAB3GAP2, RAB4A, RAB5A, RAB5B, RAB6A, RAB7A, RAB8A, RAB8B, RABEP1, RABGAP1, RABGGTB, RABIF, RABL6, RACGAP1, RACK1, RAD21, RAD23A, RAD23B, RAE1, RAI14, RALA, RAMAC, RAN, RANBP1, RANBP2, RANBP3, RANGAP1, RANGRF, RAP1B, RAP1GDS1, RARRES2, RARS1, RBBP4, RBBP6, RBBP7, RBM14, RBM15, RBM17, RBM22, RBM25, RBM26, RBM3, RBM34, RBM5, RBM6, RBMX, RBMXL1, RBP1, RBP4, RBPMS2, RBX1, RCC1, RCC2, RCN2, RCN3, RCOR1, RCSD1, RDX, REPS1, REXO2, RFC1, RGS10, RHEB, RIDA, RIF1, RMDN1, RMI2, RNASEH2B, RNASET2, RNF181, RNF2, RNH1, RNMT, RNPEP, RO60, ROBO1, ROCK1, ROCK2, ROR1, RPA1, RPA2, RPA3, RPAP3, RPIA, RPL10, RPL10A, RPL11, RPL13, RPL14, RPL15, RPL18, RPL18A, RPL19, RPL21, RPL22, RPL23, RPL23A, RPL27, RPL28, RPL29, RPL30, RPL31, RPL32, RPL34, RPL35A, RPL36, RPL36AL, RPL37A, RPL38, RPL4, RPL5, RPL6, RPL8, RPL9, RPLP1, RPLP2, RPN1, RPN2, RPP30, RPRD1B, RPS11, RPS12, RPS13, RPS14, RPS15, RPS16, RPS17, RPS18, RPS19, RPS20, RPS21, RPS23, RPS24, RPS25, RPS27, RPS27L, RPS28, RPS29, RPS3, RPS3A, RPS4X, RPS5, RPS6, RPS7, RPS8, RPS9, RPUSD2, RRAS2, RRBP1, RRM1, RRM2B, RRP15, RRP1B, RRP9, RSF1, RSL1D1, RSU1, RTCB, RTF1, RTN3, RTN4R, RTN4RL2, RTRAF, RUFY1, RUVBL1, RUVBL2, RWDD1, RXFP3, RYBP, S100A10, S100A13, S100A14, S100A7, S100A8, S100A9, SACK1D, SACK1H, SAE1, SAFB, SAFB2, SALL2, SALL4, SAP18, SAP30BP, SART1, SART3, SBDS, SBSN, SCD, SCFD1, SCG3, SCG5, SCLY, SCP2, SCPEP1, SCRIB, SCRN1, SCRN2, SCUBE1, SCYL2, SDC1, SDC2, SDCBP, SDF2, SDF4, SEC13, SEC22B, SEC23A, SEC23B, SEC23IP, SEC24A, SEC24C, SEC24D, SELENOF, SELENOW, SEMA3A, SEMA3F, SEMA4C, SEMA6A, SEMA7A, SEMG1, SEPHS1, SEPTIN10, SEPTIN11, SEPTIN6, SEPTIN8, SEPTIN9, SERBP1, SERPINA1, SERPINA5, SERPINB12, SERPINB5, SERPINB6, SERPINB9, SERPINC1, SERPINE1, SERPINE2, SERPINF1, SERPING1, SERPINH1, SERPINI1, SET, SF1, SF3A1, SF3A2, SF3A3, SF3B1, SF3B3, SF3B4, SF3B5, SF3B6, SFN, SFPQ, SFRP1, SFRP2, SGCE, SGTA, SH2D3A, SH3BGRL2, SH3GL1, SHMT1, SIL1, SIN3A, SKIC8, SKP1, SLC16A1, SLC1A5, SLC29A1, SLC2A1, SLC2A3, SLC38A1, SLC38A2, SLC39A10, SLC39A14, SLC3A2, SLC44A1, SLC4A1AP, SLC7A3, SLC7A5, SLIRP, SLTM, SMAD4, SMAP1, SMARCA1, SMARCA4, SMARCA5, SMARCAD1, SMARCB1, SMARCC1, SMARCC2, SMARCD1, SMARCE1, SMC3, SMC4, SMNDC1, SMPDL3B, SMS, SMTN, SMU1, SMYD5, SNAP23, SNAPIN, SNCA, SND1, SNRNP200, SNRPA, SNRPA1, SNRPB2, SNRPC, SNRPD1, SNRPD2, SNRPD3, SNRPE, SNRPF, SNU13, SNW1, SNX1, SNX12, SNX2, SNX27, SNX5, SNX6, SOD2, SOD3, SON, SORBS2, SORL1, SORT1, SP1, SPAG7, SPAG9, SPARC, SPART, SPAST, SPATS2, SPC24, SPEN, SPINT1, SPINT2, SPOCK1, SPOCK2, SPON1, SPP1, SPTAN1, SPTBN1, SRA1, SRI, SRM, SRP14, SRP19, SRP54, SRP68, SRPK1, SRRM1, SRRT, SRSF1, SRSF7, SRSF9, SSB, SSBP1, SSR4, SSRP1, ST14, ST6GAL1, ST6GAL2, STAM, STAMBP, STARD7, STAU1, STC1, STC2, STMN1, STMN2, STOM, STRAP, STRN, STRN3, STRN4, STX12, STX6, STX7, STXBP2, SUGT1, SULF2, SUMO1, SUMO2, SUMO3, SUPT16H, SUPT4H1, SUPT5H, SUPT6H, SUSD5, SUZ12, SVEP1, SWAP70, SYAP1, SYNCRIP, SYNE1, SYT7, TACC3, TAF15, TAGLN, TAGLN2, TALDO1, TARBP2, TARS1, TATDN1, TAX1BP3, TBCA, TBCB, TBCC, TBCD, TBL1XR1, TCEA1, TCERG1, TCN2, TCOF1, TCP1, TENM3, TERF2IP, TES, TF, TFAM, TFRC, TGFB1, TGFB2, TGFBI, TGM3, THBS1, THBS2, THBS4, THOC2, THOC3, THOP1, THRAP3, THY1, THYN1, TIA1, TIAL1, TIGAR, TIMCC, TIMM10, TIMM13, TIMM8A, TIMM8B, TIMM9, TIMP1, TIMP2, TIMP4, TINAGL1, TIPRL, TJP1, TJP2, TK1, TLN1, TLN2, TM9SF2, TMED10, TMED4, TMEM132A, TMEM132B, TMEM44, TMPO, TNC, TNFRSF10B, TNFRSF12A, TNFRSF21, TNFRSF8, TNN, TNPO1, TNPO3, TNS4, TOLLIP, TOM1, TOM1L1, TOMM34, TOMM70, TOP1, TOP2A, TOP2B, TOX4, TP53BP1, TP53I3, TPBG, TPM1, TPM2, TPM3, TPMT, TPP1, TPP2, TPR, TPT1, TRAP1, TRAPPC3, TRIM24, TRIM25, TRIM28, TRIM33, TRIM71, TRIOBP, TRIP11, TRIR, TRMT1, TRMT6, TRNT1, TSG101, TSLIG1, TSLIG3A, TSLIG3B, TSN, TSPAN6, TTC1, TTC39C, TTC9C, TTLL12, TTN, TUBA1B, TUBA1C, TUBA4A, TUBB2B, TUBB3, TUBB6, TUBB8, TUBGCP2, TUSC3, TWF1, TWF2, TWSG1, TXLNA, TXN, TXNDC12, TXNDC16, TXNDC17, TXNDC9, TXNL4A, TXNRD1, TYMS, TYRO3, U2AF2, U2SURP, UAP1, UBA2, UBA52, UBA6, UBAP2, UBAP2L, UBE2A, UBE2B, UBE2C, UBE2E1, UBE2G1, UBE2H, UBE2I, UBE2J1, UBE2K, UBE2L3, UBE2M, UBE2O, UBE2R2, UBE2S, UBE2T, UBE2V2, UBE2Z, UBE3A, UBE4A, UBE4B, UBFD1, UBL4A, UBL7, UBLCP1, UBQLN1, UBQLN2, UBR2, UBR4, UBR5, UBTF, UBXN4, UBXN7, UCHL3, UCHL5, UFC1, UFM1, UGDH, UGGT1, UGP2, UHRF1, UNC119B, UNC45A, UPF1, UPF2, UPF3B, UQCRC1, UROD, UROS, USO1, USP10, USP11, USP14, USP15, USP24, USP39, USP5, USP7, USP9X, UTP18, UTRN, VAPA, VAPB, VARS1, VASN, VASP, VAT1, VBP1, VDAC1, VDAC2, VGF, VIRMA, VPS25, VPS26A, VPS26B, VPS28, VSNL1, VTA1, VTI1B, VWA1, WARS1, WASF2, WBP11, WBP2, WBP4, WDFY1, WDHD1, WDR12, WDR33, WDR43, WDR48, WDR5, WDR77, WFDC2, WNK1, WTAP, WWC2, XIAP, XPNPEP1, XPO1, XPO4, XPO5, XPO6, XPO7, XPOT, XRCC1, XRCC5, XRCC6, XRN2, XTBD1, XXYLT1, XYLT1, XYLT2, YARS1, YBX1, YEATS4, YKT6, YPEL5, YTHDC1, YTHDF2, YWHAB, YWHAG, YWHAH, YWHAQ, YWHAZ, YY1, ZC3H13, ZC3H15, ZC3H4, ZC3HAV1, ZFAND1, ZFAND3, ZFAND6, ZFPL1, ZFR, ZNF207, ZNF254, ZNF276, ZNF423, ZNF428, ZNF532, ZNF622, ZNF706, ZNF787, ZNF830, ZNRD2, ZPR1, ZRANB2, ZW10, ZYX
